Source: Rummagene, which extracts columns of genes from supplementary tables. Genes are given as human symbols even where the study used another organism, and not in the table's order.

Genes (540): ACP1, ACTC1, ACTL6A, ACTN1, ADNP, AHDC1, AIP, AKAP8L, ALDH18A1, ALYREF, ANP32A, ANXA1, ANXA11, ANXA2, ANXA5, ANXA7, APEX1, ARID1A, ARID1B, ARID3A, ARID3B, ARID5B, ARNT, ATN1, ATRX, AURKB, BAG3, BAHD1, BANF1, BAZ1A, BAZ1B, BCL9L, BCOR, BRD2, BUB3, BUD23, C3orf38, C9orf78, CAPN1, CBX1, CBX3, CBX5, CCAR2, CDC37, CDCA8, CDK1, CDK2AP1, CECR2, CENPV, CFL1, CHD4, CHLSN, CIAO1, CLIC1, CLTC, CMBL, CMTR1, CNBP, CNN1, CNN2, CNOT1, CPNE3, CPSF7, CRIP2, CRYAB, CSE1L, CSNK1E, CSNK2A1, CSNK2B, CSTA, CSTF1, CSTF3, CTBP1, CTBP2, DCAF7, DDB1, DDX1, DDX17, DDX21, DDX39B, DDX3X, DDX49, DDX5, DEK, DHX15, DHX9, DIS3, DNAJA1, DNAJA2, DNAJB1, DNAJB6, DNAJC8, DNMT3A, DNMT3B, DNTTIP2, DPF2, DSTN, DUSP23, DYNLL1, EBF1, EEF1A1, EEF1G, EEF2, EFTUD2, EGR1, EIF3D, EIF4A1, EIF4A3, EIF4H, EIF5A, ELAC2, ELAVL1, EMX2, ENO1, EP300, ERH, ESRRA, ETV4, EWSR1, FASN, FBL, FBRS, FBRSL1, FCGRT, FHL2, FHL3, FKBP1A, FLNC, FOSB, FOSL1, FOXJ2, FOXP4, FRG1, FSCN1, FTO, FUBP1, FUBP3, FUS, G3BP1, GATA2, GATAD2A, GATAD2B, GBE1, GIPC1, GMPS, GOLGA2, GRB2, GRWD1, GSE1, GSTP1, GTF2F1, GTF2I, GTF3C1, GTF3C3, H1-0, H1-10, H1-2, H1-3, H1-5, H2AC20, H2AX, H2AZ2, H2BC11, H3-3B, H3C15, H4C8, HAT1, HDAC2, HELLS, HLTF, HMG20B, HMGA1, HMGA2, HMGB1, HMGN1, HNRNPA0, HNRNPA1, HNRNPA2B1, HNRNPA3, HNRNPAB, HNRNPC, HNRNPD, HNRNPDL, HNRNPF, HNRNPH1, HNRNPH2, HNRNPH3, HNRNPK, HNRNPL, HNRNPM, HNRNPR, HNRNPU, HNRNPUL1, HNRNPUL2, HOXC10, HOXC8, HOXC9, HP1BP3, HSP90AA1, HSP90AB1, HSPA1A, HSPA5, HSPA8, HSPB1, HSPB6, IGF2BP1, ILF2, ILF3, INTS10, IPO11, IPO5, IPO7, IRF2BP1, ISG15, JMJD1C, JUNB, KDM1A, KDM2A, KDM4B, KHDRBS1, KHSRP, KIF20A, KIF22, KLF4, KPNA2, KPNA3, KPNA6, KPNB1, L1TD1, LASP1, LDB1, LGALS1, LGALS3, LIN28A, LMNB1, LMNB2, LUC7L2, LUC7L3, MAB21L1, MACROH2A1, MACROH2A2, MAFF, MAPK1, MATR3, MAX, MBD1, MBNL1, MCM2, MCM3, MCM7, MCMBP, MED15, MED23, MEF2D, MIDEAS, MLF2, MPG, MSH2, MSH6, MTA1, MTA2, MYC, NACC1, NACC2, NAGK, NCOA3, NCOR1, NCOR2, NEK7, NFIC, NFIX, NME2, NNMT, NOL6, NONO, NOP58, NOSIP, NPM1, NR2F2, NR2F6, NSUN2, NUCLEOLIN, NUDT16L1, NUDT21, NUMA1, NXF1, OGT, PABPC1, PABPN1, PARP1, PAX3, PBX1, PCBP1, PCBP2, PCMT1, PCNA, PDCD6, PDLIM4, PDS5A, PDS5B, PEBP1, PEF1, PFN1, PGK1, PHF14, PHPT1, PIAS1, PIAS4, PIN1, PLRG1, PNP, POGZ, POU5F1, PPHLN1, PPIA, PPIL1, PPP1CA, PRDX6, PRKDC, PRMT1, PRMT2IP, PRPF19, PRPF4, PRPF6, PRPF8, PRRX2, PSIP1, PSMA6, PSMD9, PSPC1, PTBP1, PTGES3, PTMA, RAB7A, RACK1, RAI1, RALY, RAN, RAVER1, RBBP4, RBBP7, RBFOX2, RBM14, RBM15, RBM22, RBM27, RBM33, RBM39, RBM4, RBMX, RBPJ, RCC1, RCC2, RCOR1, RERE, RNH1, RPA1, RPL10, RPL11, RPL12, RPL13, RPL13A, RPL15, RPL17, RPL18A, RPL22, RPL23A, RPL24, RPL26L1, RPL3, RPL31, RPL34, RPL4, RPL5, RPL6, RPL7A, RPL8, RPS10, RPS11, RPS12, RPS13, RPS14, RPS18, RPS25, RPS27A, RPS3, RPS3A, RPS4X, RPS5, RPS6, RPS6KA4, RPS8, RPS9, RPSA, RRP9, RTCB, RTRAF, RUNX1, RXRA, RXRB, SALL2, SALL4, SAR1A, SATB2, SEC23A, SERBP1, SERPINB2, SET, SF1, SF3B3, SFPQ, SKI, SMAD4, SMARCA4, SMARCA5, SMARCB1, SMARCC1, SMARCC2, SMARCD1, SMARCD2, SMARCE1, SMC1A, SMC3, SMCHD1, SMTN, SMU1, SNRNP200, SNRNP70, SNRPA1, SNRPC, SNRPD1, SNRPD2, SNRPD3, SNW1, SOX2, SRM, SRRT, SRSF1, SRSF3, SRSF4, SRSF7, SRSF9, SSRP1, STAT3, STAT5A, SUMO1, SUMO2, SUMO3, SUPT16H, SUPT5H, SUPT6H, SYNCRIP, TAF15, TAGLN, TALDO1, TBL1XR1, TBX3, TCEA1, TCF12, TCF20, TCF4, TEAD3, TFAP4, TGM3, TIAL1, TKT, TLE3, TLE4, TLE5, TMPO, TNIP2, TNPO1, TNPO2, TNPO3, TNRC18, TOP1, TOP2A, TOP2B, TPI1, TPM3, TPR, TRA2B, TRIM22, TRIM24, TRIM25, TRIM28, TRIM33, TRIP12, TRIP6, TUBA1B, TUBB, TUBB4B, TUBB6, TUFM, TXN, U2AF2, U2SURP, UBA1, UBE2I, UBTF, UFD1, UHMK1, UHRF2, UPF1, USP15, USP7, VCL, VCP, VPS4B, VRTN, WDR5, WIZ, WWTR1, XPO1, XPO6, XPOT, XRCC5, XRCC6, XRN2, YAP1, YBX1, YLPM1, YWHAB, YWHAE, YWHAQ, YWHAZ, ZFR, ZIC2, ZMIZ1, ZMYM2, ZMYM4, ZNF207, ZNF217, ZNF219, ZNF281, ZNF326, ZNF384, ZNF462, ZNF503, ZNF532
Column: 41467_2025_63806_MOESM4_ESM.xlsx-Supplementary_Data5-HIST1H2BF

Genes (595): ACP1, ACTC1, ACTN1, ACTN4, ADISSP, AHCY, AHDC1, AHSA1, AIP, AK6, AKT2, ALDH18A1, ALKBH5, ANKRD54, ANP32B, ANXA11, ANXA2, ANXA5, AP2B1, AP4B1, APOBEC3B, ARF4, ARID1A, ARID3A, ARID3B, ARID5B, ARIH2, ATF7, ATN1, BAG3, BAHCC1, BANF1, BCAS2, BCL6, BCL9L, BCOR, BHLHE40, BLVRB, BRD2, BUB3, BYSL, C9orf78, CAMK2D, CANX, CBX1, CCDC137, CCDC82, CCND1, CCNT1, CCT3, CD2BP2, CDC20, CDC37, CDKN2AIP, CDYL, CECR2, CFDP1, CGGBP1, CHD8, CIZ1, CLIC1, CLOCK, CLP1, CLTC, CMBL, CMTR1, CNN1, CNN2, CNOT1, COMT, CPNE7, CPNE8, CREB5, CRIP2, CRTC3, CRYAB, CSNK1A1, CSNK1D, CSNK2A2, CSRP1, CTBP1, CTNNA1, CTR9, CWF19L1, CXXC5, DCAF4, DDOST, DDX17, DDX39B, DDX49, DHX16, DHX34, DNAJA1, DNAJA2, DNAJB1, DNAJB4, DNAJB6, DNAJC8, DNMT3A, DNMT3B, DNTT, DNTTIP2, DR1, DROSHA, DSTN, DTX2, DUSP23, EBF1, EBF3, EEF1G, EGR2, EIF1, EIF3C, EIF3D, EIF3E, EIF3H, EIF3I, ELAC2, ELF4, ENGASE, EP300, ESRRA, ETF1, ETS1, ETV4, ETV5, EWSR1, EYA3, FAM168A, FAM216A, FAM222B, FARSA, FBL, FBRSL1, FHL1, FHL2, FHL3, FLNC, FOSL1, FOXO3, FPGS, FRG1, FUS, GALK1, GAR1, GATA2, GATAD2B, GBE1, GGH, GIT2, GNL3L, GOLGA2, GPANK1, GPATCH2L, GPATCH4, GPS2, GRB2, GRWD1, GSE1, GSTM3, GTF2E1, GTF2F1, GTF2H1, H1-0, H2BC11, H3-3B, HAT1, HDLBP, HELLS, HIC1, HIPK1, HIPK2, HLX, HMBS, HMG20B, HNRNPA0, HNRNPC, HNRNPD, HNRNPH2, HNRNPH3, HNRNPL, HNRNPUL1, HOXA10, HOXA11, HOXA9, HOXB6, HOXC5, HOXC8, HOXD3, HOXD9, HSD17B12, HSP90B1, HSPA1A, HSPA2, HSPA8, HSPB1, HSPB6, IFI16, IGBP1, IGF2BP1, ILF2, ILF3, ILKAP, INTS10, INTS11, INTS4, INTS8, INTS9, IPO5, IPO7, IRF2BP1, IRF2BPL, IRX2, ISG15, ITCH, JUNB, KAT2A, KCTD5, KDM2A, KDM2B, KDM5B, KDM6B, KHDRBS3, KIAA1958, KLF4, KLHL21, KPNA1, KPNA3, KPNA4, KPNA6, KPNB1, L1TD1, LASP1, LEMD2, LEMD3, LGALS1, LGALS3, LIG3, LIN28A, LMNB1, LMNB2, LRRC41, LRRC59, LUC7L3, LYPLA2, MAB21L1, MACROH2A1, MACROH2A2, MAD1L1, MAFF, MAFG, MAGOHB, MAMLD1, MAPK1, MAPK14, MAPKAPK3, MAPRE1, MATR3, MAX, MAZ, MBNL1, MCM3, MCM7, MCMBP, MED14, MED15, MEF2D, METTL3, MIB2, MIDEAS, MIER1, MIIP, MLF2, MLLT1, MN1, MOCS3, MORC2, MORC3, MPG, MRE11, MRI1, MRNIP, MRPL4, MYC, MYH9, NACC1, NAGK, NAMPT, NCOA1, NCOA2, NCOR1, NECAP2, NEK6, NEK7, NFIC, NFIX, NKX2-6, NNMT, NOC2L, NOC4L, NONO, NOSIP, NPM1, NQO1, NR1D1, NR2F2, NR4A3, NSMCE3, NSUN2, NSUN5, NTHL1, NUDT16L1, NUMA1, NUP133, NUP93, NUP98, NXT1, OGT, OSR1, PA2G4, PARP1, PAX3, PAXIP1, PCGF3, PCGF5, PCID2, PCMT1, PCNA, PCYT1A, PDCD5, PDCD6, PDLIM4, PDS5A, PEA15, PEF1, PFDN5, PFN1, PHB2, PHF5A, PHIP, PHPT1, PIAS2, PIAS3, PIAS4, PIMREG, PIN1, PINX1, PITPNB, PLAA, PLRG1, POLR2H, POLR2I, POU5F1, PPA1, PPIA, PPIL4, PPM1G, PPP1CB, PPP2CB, PQBP1, PRAM1, PRCC, PRDM1, PRDX4, PRMT1, PRPF3, PRPF4, PRPF6, PRRX2, PSMA5, PSMA7, PSMB1, PSMD9, PSME3, PSMF1, PSPC1, PTOV1, PTRHD1, PWP2, RAB7A, RAD54L2, RAE1, RAI1, RALY, RARG, RAVER1, RBFOX2, RBM10, RBM14, RBM22, RBM3, RBM4, RBM4B, RBM6, RBM7, RBMX, RCC1, RCC2, RCOR1, RERE, REXO1, RING1, RIOX1, RLIM, RNF113A, RNF216, RNF4, RNH1, RPA1, RPL13A, RPL14, RPL17, RPL23, RPL23A, RPL24, RPL3, RPL36, RPL4, RPL5, RPL8, RPL9, RPS11, RPS23, RPS26, RPS27A, RPS3A, RPS6KA4, RPS7, RRP36, RRP9, RTF2, RUNX1, RUNX3, RXRA, RXRB, S100A11, S100A6, SALL2, SALL4, SAR1A, SATB2, SBDS, SBNO1, SBSN, SCAI, SEC23A, SEH1L, SELENOH, SF1, SF3A2, SFPQ, SIN3A, SKI, SLBP, SLFN5, SLX9, SMAD2, SMARCA2, SMARCC2, SMARCD3, SMTN, SNIP1, SNRNP40, SNRNP70, SNRPN, SNW1, SOX13, SOX2, SP100, SPTY2D1, SRBD1, SRI, SRSF3, SRSF9, SS18L1, SSBP3, SSBP4, SSRP1, STAT1, STAT3, STAT6, SUMO1, SUMO3, SUN2, SUPT16H, SUPT20H, SUPT5H, SYF2, TAF15, TAGLN, TAGLN2, TBL1X, TBL1XR1, TBX18, TBX3, TCF20, TEAD3, TET2, TEX10, TFAP4, TFCP2, TFEB, TFIP11, TGM3, THAP11, THOC5, THOC6, TIA1, TIAL1, TIPRL, TLE3, TLN1, TMEM43, TNIP2, TNPO1, TNPO2, TNPO3, TOP2A, TOR1AIP1, TPM3, TPR, TRAPPC2L, TRERF1, TRIM22, TRIM32, TRIM33, TRIM35, TRIP12, TRIP6, TRIR, TRMT1, TSG101, TUBB4B, TUBB6, TWF2, TWIST2, TXN, TXNRD1, UBE2I, UBE2S, UFD1, UGDH, UHMK1, UHRF2, UIMC1, USF1, VCL, VCP, VDR, VGLL4, VPS4B, VRTN, WDR12, WDR13, WDR5, WDR6, WDR70, XIAP, XPC, XPO1, XPO6, XPO7, XRN2, YAP1, YWHAB, ZBTB33, ZBTB40, ZBTB43, ZBTB44, ZBTB5, ZEB2, ZFHX3, ZFR, ZIC2, ZKSCAN1, ZKSCAN8, ZMIZ1, ZNF106, ZNF239, ZNF24, ZNF281, ZNF292, ZNF318, ZNF362, ZNF384, ZNF462, ZNF503, ZNF512, ZNF512B, ZNF532, ZNF746, ZNF787, ZNF827, ZNF865, ZYX
Column: 41467_2025_63806_MOESM4_ESM.xlsx-Supplementary_Data6-name; 41467_2025_63806_MOESM4_ESM.xlsx-Supplementary_Data6-Genename

Genes (304): ACTL6A, ADNP, AHDC1, ALDH18A1, APEX1, ARID1A, ARID3A, ARID3B, ATRX, AURKB, BAZ1B, BUB3, CAPN1, CBX1, CBX3, CBX5, CCAR2, CDCA8, CECR2, CFL1, CHD4, CNBP, CSE1L, CSNK2B, CTBP1, CTBP2, DDB1, DDX1, DDX17, DDX21, DDX39B, DDX3X, DDX5, DEK, DHX15, DHX9, DNAJA1, DNAJA2, DNAJB6, DNAJC8, DNMT3A, DNMT3B, DNTTIP2, DPF2, EEF2, EFTUD2, EIF4A1, EIF4A3, EIF5A, ELAVL1, EP300, ERH, EWSR1, FASN, FBL, FSCN1, FUBP1, FUS, G3BP1, GATAD2A, GATAD2B, GLUL, GMPS, GTF2I, GTF3C1, GTF3C3, H1-0, H1-10, H1-2, H1-3, H1-5, H2AX, H2AZ2, H3-3B, H4C8, HDAC2, HELLS, HMGA1, HMGA2, HMGB1, HMGN1, HNRNPA0, HNRNPA1, HNRNPA2B1, HNRNPA3, HNRNPAB, HNRNPC, HNRNPD, HNRNPDL, HNRNPF, HNRNPH1, HNRNPH2, HNRNPH3, HNRNPK, HNRNPM, HNRNPR, HNRNPU, HNRNPUL1, HNRNPUL2, HSP90AA1, HSP90AB1, HSPA1A, HSPA8, IGF2BP1, ILF2, ILF3, JMJD1C, KDM1A, KHDRBS1, KHSRP, KIF20A, KIF22, KPNA2, L1TD1, LASP1, LIN28A, LMNB1, LMNB2, LUC7L2, LUC7L3, MACROH2A1, MATR3, MCM2, MCM3, MCM7, MSH2, MSH6, MTA1, MTA2, NACC1, NONO, NOP58, NPM1, NSUN2, NUCLEOLIN, NUDT21, NUMA1, PABPC1, PABPN1, PARP1, PCBP1, PCBP2, PCNA, PDS5A, PEBP1, PFN1, PIAS4, POGZ, POU5F1, PPHLN1, PPIA, PPP1CA, PRDX6, PRKDC, PRMT1, PRPF8, PSIP1, PSPC1, PTBP1, PTGES3, PTMA, RACK1, RALY, RAN, RAVER1, RBBP4, RBBP7, RBFOX2, RBM14, RBM15, RBM39, RBM4, RBMX, RBPJ, RCC1, RCC2, RNH1, RPA1, RPL10, RPL13, RPL13A, RPL15, RPL17, RPL18A, RPL22, RPL23A, RPL24, RPL26L1, RPL3, RPL31, RPL34, RPL4, RPL5, RPL6, RPL7A, RPL8, RPS10, RPS11, RPS12, RPS13, RPS14, RPS18, RPS25, RPS3, RPS3A, RPS4X, RPS6, RPS8, RPS9, RTCB, SALL2, SALL4, SERBP1, SET, SF1, SF3B3, SFPQ, SMARCA4, SMARCA5, SMARCB1, SMARCC1, SMARCC2, SMARCD1, SMARCD2, SMARCE1, SMC1A, SMC3, SMCHD1, SMU1, SNRNP200, SNRNP70, SNRPD2, SNRPD3, SNW1, SOX2, SRRT, SRSF1, SRSF3, SRSF4, SRSF7, SRSF9, SSRP1, STAT3, SUMO1, SUMO2, SUMO3, SUPT16H, SUPT5H, SUPT6H, SYNCRIP, TAF15, TBL1XR1, TCEA1, TCF12, TCF20, TCF4, TEAD3, THRAP3, TIAL1, TKT, TLE3, TMPO, TNPO1, TOP1, TOP2A, TOP2B, TPI1, TRA2B, TRIM24, TRIM28, TRIM33, TUBA1B, TUBB, TUBB4B, TUFM, U2AF2, U2SURP, UBE2I, UBTF, USP15, USP7, VRTN, WDR5, WIZ, XPO1, XRCC5, XRCC6, XRN2, YAP1, YBX1, YLPM1, YWHAE, YWHAQ, YWHAZ, ZIC2, ZMYM2, ZMYM4, ZNF217, ZNF219, ZNF281, ZNF326, ZNF384, ZNF462, ZNF532
Column: 41467_2025_63806_MOESM6_ESM.xlsx-Figure_4a-Unnamed_1

Genes (379): ACP1, ACTC1, ACTL6A, ACTN1, ADNP, AHDC1, AIP, AKAP8L, ALYREF, ANP32A, ANXA11, ANXA7, APEX1, ARID1A, ARID1B, ARID5B, ARNT, ATN1, ATRX, AURKB, BAG3, BAHD1, BANF1, BAZ1A, BAZ1B, BCL9L, BCOR, BRD2, BUB3, BUD23, C3orf38, C9orf78, CBX1, CBX3, CBX5, CDC37, CDK1, CDK2AP1, CENPV, CHD4, CHLSN, CIAO1, CLIC1, CLTC, CMBL, CMTR1, CNBP, CNN1, CNN2, CNOT1, CPNE3, CPSF7, CRIP2, CRYAB, CSE1L, CSNK1E, CSNK2A1, CSNK2B, CSTA, CSTF1, CSTF3, CTBP1, CTBP2, DCAF7, DDX1, DDX49, DEK, DHX15, DIS3, DNAJA1, DNAJA2, DNAJB1, DNAJB6, DNTTIP2, DPF2, DSTN, DUSP23, DYNLL1, EBF1, EEF1G, EEF2, EFTUD2, EGR1, EIF3D, EIF4A1, EIF4A3, EIF4H, EIF5A, ELAC2, EMX2, EP300, ESRRA, ETV4, EWSR1, FBL, FBRS, FBRSL1, FCGRT, FHL3, FKBP1A, FLNC, FOSB, FOSL1, FOXJ2, FOXP4, FRG1, FTO, FUBP3, FUS, GATA2, GATAD2A, GATAD2B, GBE1, GGCT, GIPC1, GOLGA2, GRB2, GRWD1, GSE1, GSTP1, GTF2F1, GTF2I, H1-10, H2AC20, H2AX, H2AZ2, H2BC11, H3-3B, H4C8, HAT1, HDAC2, HLTF, HMG20B, HMGA1, HMGN1, HNRNPH2, HNRNPM, HNRNPUL1, HNRNPUL2, HOXC10, HOXC8, HOXC9, HP1BP3, HSP90AA1, HSP90AB1, HSPA1A, HSPA5, HSPA8, HSPB1, HSPB6, ILF2, INTS10, IPO11, IPO5, IPO7, IRF2BP1, ISG15, JUNB, KDM1A, KDM2A, KDM4B, KHSRP, KIF22, KLF4, KPNA2, KPNA3, KPNA6, KPNB1, LDB1, LGALS3, LUC7L2, MAB21L1, MACROH2A1, MACROH2A2, MAFF, MAPK1, MAX, MBD1, MBNL1, MCM7, MCMBP, MED15, MED23, MEF2D, MIDEAS, MLF2, MPG, MSH6, MTA1, MTA2, MYC, NACC1, NACC2, NAGK, NCOA3, NCOR1, NCOR2, NEK7, NFIC, NFIX, NME2, NNMT, NOL6, NONO, NOSIP, NR2F2, NR2F6, NSUN2, NUDT16L1, NUDT21, NUMA1, NXF1, OGT, PARP1, PAX3, PBX1, PCMT1, PDCD6, PDLIM4, PDS5B, PEBP1, PEF1, PGK1, PHF14, PHPT1, PIAS1, PIAS4, PIN1, PLRG1, PNP, POU5F1, PPIA, PPIL1, PRDX6, PRMT2IP, PRPF19, PRPF4, PRPF6, PRPF8, PRRX2, PSMA6, PSMD9, PSPC1, RAB7A, RAI1, RAN, RAVER1, RBBP4, RBFOX2, RBM14, RBM22, RBM27, RBM33, RBM39, RBM4, RBPJ, RCC1, RCC2, RCOR1, RERE, RNH1, RPA1, RPL11, RPL12, RPS10, RPS14, RPS18, RPS27A, RPS5, RPS6KA4, RPS8, RPS9, RPSA, RRP9, RTCB, RTRAF, RUNX1, RXRA, RXRB, SAR1A, SATB2, SBSN, SEC23A, SERPINB2, SET, SF1, SFPQ, SKI, SMAD4, SMARCA4, SMARCA5, SMARCB1, SMARCC1, SMARCC2, SMARCD2, SMARCE1, SMC1A, SMC3, SMCHD1, SMTN, SNRNP200, SNRPA1, SNRPC, SNRPD1, SNW1, SOX2, SRM, SSRP1, STAT3, STAT5A, SUMO1, SUMO2, SUMO3, SUPT16H, SUPT5H, SUPT6H, TAF15, TAGLN, TALDO1, TBL1XR1, TBX3, TCF20, TEAD3, TFAP4, TIAL1, TLE3, TLE4, TLE5, TNIP2, TNPO1, TNPO2, TNPO3, TNRC18, TOP1, TOP2A, TOP2B, TPI1, TPM3, TPR, TRIM22, TRIM25, TRIM28, TRIM33, TRIP12, TRIP6, TUBB4B, TUBB6, TXN, UBA1, UBE2I, UBTF, UFD1, UHMK1, UHRF2, UPF1, VCL, VCP, VPS4B, WDR5, WIZ, WWTR1, XPO1, XPO5, XPO6, XPOT, XRN2, YAP1, YLPM1, YWHAB, YWHAE, YWHAQ, YWHAZ, ZFR, ZMIZ1, ZMYM4, ZNF207, ZNF281, ZNF384, ZNF503
Column: 41467_2025_63806_MOESM6_ESM.xlsx-Figure_4a-Unnamed_8

Genes (678): ACBD6, ACP1, ACTC1, ACTL6A, ACTN1, ACTN4, ADNP, AHCTF1, AHCY, AHDC1, AHNAK, AHR, AHSA1, AIP, AKAP8, AKAP8L, ALDOA, ALYREF, ANP32A, ANP32B, ANP32E, ANXA11, ANXA4, ANXA6, ANXA7, AP2A1, AP2B1, APEX1, API5, APOD, ARF4, ARID1A, ARID1B, ARID5B, ARPC2, ARPC4, ASPH, ATF1, ATN1, ATP2A2, ATP5F1A, ATRX, BAG3, BANF1, BAZ1B, BCAS2, BCL9L, BCLAF1, BCOR, BLVRB, BRAT1, BRD2, BTAF1, BUB3, C9orf78, CALD1, CALM1, CALR, CANX, CAPZB, CARM1, CBFB, CBX1, CBX3, CBX5, CBX8, CCND1, CCT3, CDC37, CDC40, CDC5L, CDK11A, CDK2AP1, CENPB, CENPC, CENPV, CFAP20, CHD1, CHD4, CHERP, CKAP4, CLIC1, CLIC3, CLIC4, CLTC, CMAS, CMBL, CMPK1, CMTR1, CNBP, CNN1, CNN2, CNN3, CNOT1, COL1A1, COMT, CPNE3, CPSF7, CRIP1, CRIP2, CRYAB, CSE1L, CSNK1A1, CSNK2A2, CSNK2B, CSTA, CTBP1, CTBP2, CTNNBL1, CTSB, CWC15, CYB5R3, CYFIP1, DCAF7, DDB1, DDX1, DDX21, DDX39A, DDX39B, DDX3X, DDX42, DDX49, DEK, DHX15, DHX16, DHX36, DHX9, DIS3, DNAJA1, DNAJA2, DNAJB1, DNAJB4, DNAJB6, DNTTIP2, DPF2, DSTN, DUSP23, DYNLL1, EBF1, EEF1G, EEF2, EFTUD2, EIF1, EIF3C, EIF3D, EIF3I, EIF4A1, EIF4A3, EIF4H, EIF5A, ELAC2, ENGASE, EP300, ESRRA, ESS2, ETF1, FARSA, FBL, FBXO7, FEN1, FGF2, FHL3, FKBP1A, FLNC, FOSL1, FOSL2, FRG1, FSCN1, FXR1, GAR1, GATA2, GATAD2A, GATAD2B, GBE1, GDI2, GFPT1, GGCT, GLRX3, GMPS, GNB2, GOLGA2, GRB2, GRWD1, GSDMA, GSE1, GSTM3, GSTP1, GTF2B, GTF2F1, GTF2H2C, GTF2I, GTF3C1, GTF3C5, GTPBP4, H1-0, H1-1, H1-10, H2AC20, H2AX, H2AZ2, H2BC11, H3-3B, H3C1, H4C8, HACD3, HAT1, HDAC1, HDAC2, HDGF, HDLBP, HLTF, HMG20A, HMG20B, HMGA1, HMGA2, HMGB1, HMGB2, HMGN1, HNRNPA0, HNRNPH2, HNRNPLL, HNRNPM, HNRNPU, HNRNPUL1, HNRNPUL2, HOXC8, HP1BP3, HSP90AA1, HSP90AB1, HSPA1A, HSPA2, HSPA5, HSPA8, HSPB1, HSPB6, HSPG2, ILF2, ILF3, INTS10, INTS13, IPO11, IPO5, IPO7, IRF2BP1, ISG15, JUNB, KDM1A, KDM2A, KDM5B, KIF20A, KIF22, KIF4A, KLF4, KPNA1, KPNA2, KPNA3, KPNA4, KPNA6, KPNB1, LAMP1, LANCL1, LASP1, LDB1, LGALS3, LRIF1, LRRC59, LUC7L2, LUC7L3, MAB21L1, MACROH2A1, MACROH2A2, MAD1L1, MAFF, MAGED1, MAGOHB, MAPK1, MAPRE1, MAT2A, MATR3, MAU2, MAX, MBD1, MBD3, MBNL1, MCM3, MCM7, MECP2, MED15, MEF2D, MEIS1, MEMO1, MGST1, MIDEAS, MKI67, MLF2, MORC3, MPG, MRE11, MSH2, MSH6, MSN, MTA1, MTA2, MTA3, MYC, MYL6, NACC1, NAGK, NCOR1, NCOR2, NEDD8, NEK7, NFIC, NFIX, NIFK, NMD3, NNMT, NOC2L, NOL6, NONO, NOP58, NOSIP, NPM1, NQO1, NR2F2, NR2F6, NSUN2, NUCKS1, NUCLEOLIN, NUDT16L1, NUDT21, NUMA1, NUP133, NUP153, NUP93, NUP98, NXF1, OGT, P4HB, PABPC1, PABPN1, PAF1, PARP1, PAX3, PCMT1, PCNA, PCYT1A, PDCD5, PDCD6, PDIA3, PDIA6, PDLIM2, PDLIM4, PDS5A, PDS5B, PEA15, PEBP1, PEF1, PES1, PFKFB3, PGK1, PHB2, PHF6, PHF8, PHIP, PHPT1, PIAS1, PIAS3, PIAS4, PIN1, PITPNB, PLAA, PLEC, PLRG1, PNP, POGZ, POLDIP3, POLR2B, POLR2E, POLR2H, POU3F1, POU5F1, PPIA, PPIL4, PPM1G, PPP1CA, PPP2CB, PPP2R1A, PRAM1, PRDX2, PRDX6, PRKDC, PRMT1, PRPF19, PRPF3, PRPF31, PRPF4, PRPF6, PRPF8, PRRX1, PRRX2, PSIP1, PSMA5, PSMA6, PSMA7, PSMB5, PSMD10, PSMD9, PSME3, PSMF1, PSPC1, PTGES3, PTOV1, PTRHD1, RAB5C, RAB6A, RAB7A, RACK1, RAE1, RALY, RAN, RAP1B, RAVER1, RBBP4, RBBP7, RBFOX2, RBM10, RBM12, RBM14, RBM15, RBM22, RBM25, RBM27, RBM33, RBM39, RBPJ, RCC1, RCC2, RCOR1, RECQL, RERE, RING1, RNF113A, RNF114, RNF20, RNF40, RNGTT, RPA1, RPL11, RPL12, RPL13A, RPL14, RPL15, RPL18, RPL18A, RPL23A, RPL24, RPL26L1, RPL31, RPL34, RPL36, RPL5, RPL7, RPL9, RPLP0, RPN1, RPP30, RPRD1A, RPS10, RPS11, RPS14, RPS16, RPS17, RPS18, RPS23, RPS26, RPS27A, RPS27L, RPS3, RPS3A, RPS4X, RPS5, RPS6, RPS6KA4, RPS7, RPS8, RPS9, RPSA, RRBP1, RRP1, RRP9, RSL1D1, RTCB, RTRAF, RUNX1, RUVBL1, RUVBL2, RXRA, RXRB, SAR1A, SATB2, SBDS, SBNO2, SEC22B, SEC23A, SERPINH1, SET, SF1, SF3B1, SF3B3, SF3B4, SFPQ, SH3BGRL3, SKI, SKIL, SKP1, SLBP, SLC75A1, SLFN5, SLX9, SMAD4, SMARCA4, SMARCA5, SMARCC1, SMARCC2, SMARCD2, SMARCE1, SMC1A, SMC3, SMCHD1, SMTN, SMU1, SND1, SNRNP200, SNRNP40, SNRPC, SNRPD1, SNRPD3, SNRPN, SNW1, SOX2, SPRR2D, SPTY2D1, SRBD1, SRI, SRP14, SRRT, SRSF10, SRSF2, SRSF3, SRSF7, SSB, SSR4, SSRP1, SSU72, STAT1, STAT3, STAT6, STRAP, SUMO1, SUMO2, SUMO3, SUPT16H, SUPT5H, SUPT6H, TAGLN, TAGLN2, TALDO1, TBL1XR1, TBX3, TCERG1, TCF12, TCF20, TCF3, TCP1, TEAD1, TEAD3, TELO2, TFAP4, TFIP11, TGFB1I1, TGM2, THYN1, TIAL1, TIPRL, TLE3, TLE4, TLN1, TMEM201, TMEM43, TNPO1, TNPO2, TNPO3, TNRC18, TOP1, TOP2A, TOP2B, TPI1, TPM3, TPM4, TPR, TRA2A, TRIM22, TRIM25, TRIM28, TRIM33, TRIM8, TRIP12, TRIP6, TRIR, TRMT1, TRPS1, TSLIG3B, TSR1, TTLL12, TUBA1A, TUBA1B, TUBB4B, TUBB6, TXN, TXNRD1, U2AF1, U2SURP, UBA1, UBE2I, UBE2S, UBTF, UBXN1, UGDH, UHMK1, UHRF1, UHRF2, USP48, USP5, USP7, VCL, VCP, VPS4B, WDR12, WDR36, WDR5, WDR55, WIZ, WWTR1, XPC, XPO1, XPO5, XPOT, XRCC5, XRN2, YAP1, YLPM1, YWHAB, YWHAE, YWHAG, YWHAQ, YWHAZ, YY1, ZBTB20, ZFR, ZGPAT, ZKSCAN1, ZMIZ1, ZMIZ2, ZMYM4, ZNF148, ZNF207, ZNF24, ZNF281, ZNF326, ZNF384, ZNF503, ZNF512, ZNF770, ZNF787, ZNF865, ZRANB2, ZYX
Column: 41467_2025_63806_MOESM6_ESM.xlsx-Figure_4a-Unnamed_15

Genes (1059): AAMP, ACP1, ACTC1, ACTL6A, ACTN1, ADNP, AHCTF1, AHCY, AHDC1, AHNAK, AHR, AHSA1, AIP, AKAP8, AKAP8L, AKR1C1, AKT2, ALKBH5, ALYREF, ANKRD54, ANP32A, ANP32B, ANP32E, ANXA11, ANXA4, ANXA6, ANXA7, AP2A1, AP2B1, APEX1, API5, APTX, ARF4, ARID1A, ARID1B, ARID3A, ARID5B, ARIH1, ARIH2, ARNT, ARPC2, ASNS, ATF1, ATF7, ATN1, ATP5F1A, ATP6V1A, ATRX, AURKA, AURKB, AUTS2, BAG3, BAG4, BAG5, BAHD1, BANF1, BAZ1A, BAZ1B, BAZ2A, BCAS2, BCCIP, BCL6, BCL9L, BCOR, BLVRB, BRAT1, BRD2, BRD4, BTAF1, BUB3, BUD23, BUD31, BYSL, C3orf38, C9orf78, CALD1, CALM1, CALR, CALU, CAMK2D, CAND1, CANX, CAPG, CAPZB, CARM1, CBFA2T2, CBFB, CBR1, CBX1, CBX3, CBX4, CBX5, CCDC82, CCDC86, CCND1, CCNH, CCNT1, CCT3, CCT5, CCT6A, CCT8, CCZ1, CD2BP2, CDC20, CDC23, CDC37, CDC40, CDC5L, CDC73, CDCA8, CDK1, CDK11A, CDK2AP1, CDK7, CDKN1A, CDKN2AIP, CDYL, CEBPB, CENPV, CGGBP1, CHAMP1, CHD1, CHD3, CHD4, CHD7, CHD8, CHD9, CHERP, CHLSN, CHTF8, CIAO1, CIRBP, CIZ1, CKAP4, CKB, CLIC1, CLIC3, CLIC4, CLTC, CMAS, CMBL, CMTR1, CNBP, CNN1, CNN2, CNN3, CNOT1, COMT, COPA, CPNE3, CPSF6, CPSF7, CRABP2, CREBBP, CRIP1, CRIP2, CRK, CRKL, CRTC2, CRTC3, CSE1L, CSNK1A1, CSNK1E, CSNK2A1, CSNK2A2, CSNK2B, CSTA, CSTF1, CSTF2, CSTF2T, CSTF3, CTBP1, CTBP2, CTNNA1, CTNNBL1, CTSB, CTTN, CUX1, CWF19L1, CXXC5, CYFIP1, DBI, DBR1, DCAF7, DCUN1D5, DDB1, DDB2, DDOST, DDX1, DDX21, DDX39A, DDX42, DDX47, DDX49, DEK, DHX15, DHX16, DHX36, DHX38, DIMT1, DIS3, DLX1, DLX3, DNAAF5, DNAJA1, DNAJA2, DNAJB1, DNAJB2, DNAJB4, DNAJB6, DNAJC7, DNAJC9, DNMT1, DNTTIP1, DNTTIP2, DPF2, DR1, DRAP1, DSC3, DSTN, DTX2, DUSP11, DUSP23, DYNLL1, EBF1, EBF3, EEF1G, EEF2, EFTUD2, EHD1, EIF1, EIF2S1, EIF3C, EIF3D, EIF3E, EIF3I, EIF3K, EIF3L, EIF3M, EIF4A3, EIF4H, EIF6, ELAC2, EMX2, ENGASE, EP300, ERCC2, ERCC3, ERCC4, ESD, ESRRA, ESS2, ETF1, ETV4, ETV5, ETV6, EWSR1, EXOSC5, EYA3, FAM222B, FARSA, FASN, FBRS, FBRSL1, FEN1, FGF2, FHL3, FIP1L1, FKBP1A, FLI1, FLNB, FLNC, FOS, FOSB, FOSL1, FOSL2, FOXC2, FOXJ2, FOXJ3, FOXP1, FOXP4, FRG1, FTO, FUBP3, FUS, FXR1, G3BP1, GALK1, GAR1, GATA2, GATA6, GATAD2A, GATAD2B, GBE1, GDI2, GGH, GIPC1, GLIS3, GLRX3, GMPS, GNB2, GNL3L, GOLGA2, GPANK1, GPS2, GPSM1, GRB2, GRWD1, GSE1, GSTM3, GSTP1, GTF2B, GTF2E1, GTF2F1, GTF2F2, GTF2H1, GTF2H2C, GTF2H4, GTF2I, GTF3C1, GTF3C3, GTF3C4, GTF3C5, GTPBP4, H1-10, H2AC20, H2BC11, H3-3B, H4C8, HACD3, HAT1, HDAC1, HDAC2, HDAC3, HDAC7, HDGF, HDGFL3, HDLBP, HEATR3, HES7, HIC1, HINT1, HIPK1, HIPK2, HLTF, HLX, HMBS, HMG20A, HMG20B, HMGA1, HMGA2, HMGB2, HMGB3, HMGN1, HNRNPH2, HNRNPK, HNRNPLL, HNRNPM, HNRNPUL1, HNRNPUL2, HOMEZ, HOXA10, HOXB4, HOXB6, HOXB7, HOXC10, HOXC11, HOXC5, HOXC6, HOXC8, HOXC9, HOXD3, HOXD9, HSD17B12, HSP90AA1, HSP90AB1, HSP90B1, HSPA1A, HSPA4, HSPA5, HSPA8, HSPB1, HSPB6, HSPG2, HSPH1, IDE, IGBP1, ILF2, ILKAP, IMPDH2, INCENP, INTS10, INTS11, INTS13, INTS14, INTS15, INTS4, INTS5, INTS8, INTS9, IPO11, IPO13, IPO5, IPO7, IPO8, IRF2BP1, IRF2BP2, IRF2BPL, IRX2, IRX5, ISG15, JMJD1C, JUN, JUNB, JUND, KAT7, KCTD5, KDM1A, KDM2A, KDM2B, KDM3B, KDM4B, KDM5B, KDM6B, KHDC4, KHDRBS3, KIF20A, KIF22, KIF23, KIF4A, KIFC1, KLF16, KLF4, KLHL21, KPNA1, KPNA2, KPNA3, KPNA4, KPNA6, KPNB1, LANCL1, LDB1, LENG8, LGALS3, LIG3, LMCD1, LPXN, LRIF1, LRRC41, LRWD1, LUC7L, LUC7L2, LUC7L3, LYPLA2, MAB21L1, MACROH2A2, MAD1L1, MAFF, MAFG, MAFK, MAGOHB, MAML1, MAMLD1, MAPK1, MAPK14, MAPRE1, MAT2A, MAU2, MAX, MAZ, MBD1, MBD2, MBD3, MBNL1, MCM3, MCM4, MCM6, MCM7, MCMBP, MECP2, MED12, MED14, MED15, MED23, MEF2C, MEF2D, MEIS1, MEMO1, MEN1, METTL3, MGMT, MGST1, MIB2, MIDEAS, MIER1, MKI67, MLLT1, MN1, MNAT1, MOCS3, MORC2, MORC3, MORF4L1, MPG, MRE11, MRI1, MRNIP, MRTO4, MSH2, MSH6, MSN, MTA1, MTA2, MTA3, MYC, MYL6, NAB2, NACC1, NACC2, NAGK, NAMPT, NAPA, NCOA1, NCOA2, NCOA3, NCOR1, NCOR2, NEIL2, NEK7, NFIX, NIFK, NIPBL, NKX2-6, NLE1, NLK, NMD3, NNMT, NOC2L, NOC4L, NOL6, NONO, NOSIP, NPLOC4, NQO1, NR1D1, NR1H2, NR2F1, NR2F2, NR2F6, NR4A3, NSUN2, NSUN5, NUDT16L1, NUDT21, NUMA1, NUP107, NUP133, NUP155, NUP160, NUP93, NUP98, NXF1, OGT, ORC3, ORC5, OSR1, OTUB1, P4HB, PA2G4, PABPN1, PALLD, PATZ1, PAX3, PAXIP1, PBRM1, PBX1, PBX2, PCF11, PCGF3, PCID2, PCMT1, PCNA, PDCD4, PDCD5, PDCD6, PDIA3, PDIA6, PDLIM2, PDLIM4, PDS5A, PDS5B, PEA15, PEBP1, PEF1, PES1, PFDN2, PFKFB3, PFN2, PGAM1, PGD, PGK1, PHB2, PHC2, PHF14, PHF5A, PHF6, PHF8, PHIP, PHPT1, PIAS1, PIAS2, PIAS3, PIAS4, PIMREG, PIN1, PITPNB, PLAA, PLK1, PLRG1, PMVK, PNO1, PNP, POGZ, POLD2, POLDIP3, POLR1C, POLR2A, POLR2B, POLR2E, POLR2H, POM121C, POU3F1, POU5F1, PPA1, PPHLN1, PPIA, PPIL1, PPIL2, PPIL4, PPM1G, PPP1CB, PPP1CC, PPP2CB, PPP2R1A, PQBP1, PRAM1, PRCC, PRDX2, PRDX4, PRDX5, PRDX6, PRMT2IP, PRPF19, PRPF3, PRPF31, PRPF4, PRPF6, PRPF8, PRR12, PRRX1, PRRX2, PSIP1, PSMA1, PSMA5, PSMA6, PSMA7, PSMB1, PSMB2, PSMB3, PSMB5, PSMC3, PSMD9, PSME3, PSMF1, PTBP1, PTGES3, PTMA, PTOV1, PTRHD1, PWP2, QKI, QRICH1, RAB2A, RAB5C, RAB7A, RACGAP1, RAD54L2, RAE1, RAI1, RAP1B, RARG, RAVER1, RBBP4, RBBP7, RBFOX2, RBM10, RBM12, RBM14, RBM15, RBM22, RBM25, RBM27, RBM3, RBM33, RBM4, RBM6, RBM7, RBM8A, RBPJ, RCC1, RCC2, RCOR1, RERE, RFX1, RING1, RNASE7, RNF113A, RNF114, RNF126, RNF138, RNF2, RNF20, RNF216, RNF40, RNGTT, RPA1, RPA2, RPL10A, RPL12, RPL13A, RPL14, RPL18, RPL24, RPL26L1, RPL28, RPL30, RPL35A, RPL36, RPL5, RPL7, RPL9, RPLP0, RPLP2, RPRD1A, RPRD1B, RPS10, RPS14, RPS16, RPS18, RPS23, RPS25, RPS26, RPS27A, RPS27L, RPS5, RPS6, RPS6KA4, RPS7, RPS8, RPS9, RPSA, RRAGA, RRP1, RRP9, RTCB, RTF1, RTF2, RTRAF, RUNX1, RUNX3, RUVBL1, RUVBL2, RXRA, RXRB, S100A13, S100A16, S100A4, S100A6, SACK1H, SAMHD1, SAR1A, SARNP, SART1, SATB2, SBDS, SBNO1, SBNO2, SCAF11, SCAI, SEC13, SEC23A, SEH1L, SELENOH, SERPINB2, SERPINH1, SET, SF1, SF3A2, SF3B1, SF3B2, SF3B3, SF3B4, SF3B6, SFPQ, SH3BGRL3, SIN3A, SIRT6, SKI, SKIC8, SKIL, SKP1, SLBP, SLC75A1, SLFN5, SLU7, SLX9, SMAD2, SMAD4, SMARCA2, SMARCA4, SMARCA5, SMARCB1, SMARCC1, SMARCC2, SMARCD1, SMARCD2, SMARCD3, SMARCE1, SMC1A, SMC3, SMCHD1, SMNDC1, SMTN, SMU1, SMURF2, SNAI1, SND1, SNIP1, SNRNP200, SNRNP40, SNRPC, SNRPD2, SNRPD3, SNRPN, SNW1, SNX3, SOX2, SPOP, SPTY2D1, SRBD1, SRI, SRM, SRRT, SRSF3, SS18, SSB, SSBP3, SSBP4, SSR4, SSRP1, SSU72, STAG1, STAT3, STAT5A, STAT5B, STAT6, STIP1, STRAP, STUB1, SUGP2, SUMO1, SUMO2, SUMO3, SUPT16H, SUPT5H, SUPT6H, TAGLN, TALDO1, TAOK2, TBCB, TBL1X, TBL1XR1, TBL3, TBX15, TBX3, TCERG1, TCF12, TCF20, TCF3, TCF4, TCP1, TEAD1, TEAD3, TEAD4, TELO2, TES, TFAP4, TFEB, TFIP11, TGFB1I1, TGM2, THOC6, THYN1, TIA1, TIAL1, TIPRL, TLE1, TLE3, TLE4, TLE5, TLN1, TMEM201, TMEM43, TNIP2, TNPO1, TNPO2, TNPO3, TNRC18, TOP1, TOP2A, TOP2B, TOP3A, TPI1, TPM3, TPM4, TPR, TRAF3IP2, TRERF1, TRIM11, TRIM22, TRIM24, TRIM25, TRIM28, TRIM33, TRIM35, TRIM8, TRIP12, TRIP6, TRIR, TRMT1, TRMT112, TRPS1, TRRAP, TSEN34, TSG101, TSLIG3A, TSLIG3B, TSR1, TTLL12, TUBA1A, TUBB6, TWF2, TXNDC5, TXNL1, TXNRD1, U2SURP, UBA1, UBE2I, UBE2L3, UBE2M, UBE2N, UBE2S, UBE2V1, UBTF, UBXN1, UCHL1, UCHL3, UFD1, UGDH, UHMK1, UHRF1, UHRF2, USF1, USP11, USP39, USP48, USP5, USP7, UTP4, UVSSA, VCP, VPS28, VPS37A, VPS37B, VPS4B, WBP4, WDR12, WDR3, WDR33, WDR36, WDR5, WDR55, WDR6, WDR70, WDR82, WIZ, WRNIP1, WWTR1, XIAP, XPC, XPO1, XPO5, XPO6, XPO7, XPOT, XRN2, YAP1, YLPM1, YWHAB, YWHAG, YWHAH, YWHAQ, YY1, ZBTB10, ZBTB20, ZBTB33, ZBTB4, ZBTB40, ZBTB43, ZBTB44, ZBTB45, ZBTB5, ZBTB7A, ZBTB9, ZC3H14, ZEB2, ZFHX3, ZFR, ZGPAT, ZKSCAN1, ZMIZ1, ZMIZ2, ZMYM2, ZMYM4, ZNF106, ZNF148, ZNF207, ZNF217, ZNF24, ZNF281, ZNF292, ZNF296, ZNF318, ZNF319, ZNF326, ZNF362, ZNF384, ZNF462, ZNF503, ZNF512, ZNF512B, ZNF609, ZNF703, ZNF746, ZNF787, ZNF827, ZNF865, ZRANB2, ZYX
Column: 41467_2025_63806_MOESM6_ESM.xlsx-Figure_4a-Unnamed_22

Paper: PMC12485055 (part 1 of 3)
